Gene lists read by software from the paper's tables and supplementary files (Rummagene). Names were converted to human gene symbols, whatever the organism studied; row order is not kept.

Genes (9): BCL2 CASP3 CASP9 DDIT3 EIF2AK3 GAPDH HSPA1A HSPA5 MAPK8
Column: toxins-14-00758.pdf-2-Gene

Paper: PMC9694026
